Paper: PMC9822106 (part 7 of 178)
Source: Rummagene, which extracts columns of genes from supplementary tables. Genes are given as human symbols even where the study used another organism, and not in the table's order.

Column: pcbi.1010761.s009.xlsx-Endo_GEMs-V592
Genes (26): PIGG, IL11RA, UTY, MPP1, ZNF773, ATP8B2, ZNF787, ZKSCAN1, WDR48, HMBOX1, EPS8L1, ULK2, ZNF136, ATXN2, CAPRIN2, TTF1, TMEM131, HERC6, APOBEC3A, DNAJB1, EDRF1, DDIT4, KANSL1, GCLM, WAPL, NECTIN4

Column: pcbi.1010761.s009.xlsx-Endo_GEMs-V593
Genes (22): POMT1, TNNT3, GNG2, CAAP1, GSTM3, ADGRF5, MPP1, ZBTB38, GPATCH2L, MSL2, SENP3, ZNF225, PPFIA1, DPY19L3, SPARC, RANGRF, INPP5K, SGSH, ARHGAP19, WDR44, TFPI2, HSPA1B

Column: pcbi.1010761.s009.xlsx-Endo_GEMs-V594
Genes (25): AMPD2, CUL2, SPRR2A, ABHD2, ASXL1, FAM13B, ASB8, TUT1, CHD3, RHOQ, LRIG2, SYNE2, CYB561D2, UBE2G2, SGSM3, RNF168, ZBTB25, ARHGEF26, YOD1, RPA1, AGMAT, AKAP8L, TMPRSS11D, EHBP1L1, ABCG1

Column: pcbi.1010761.s009.xlsx-Endo_GEMs-V595
Genes (23): TAMALIN, RPS3A, TSC22D1, ALG6, PSCA, NCOA1, ZNF345, LEF1, TUBA1A, DBF4, C1QB, ERAP1, ING3, OMA1, PCDH1, CYB561D1, FAM184A, BLK, RPRD1B, TTC21A, PREPL, STK24, PIP5K1B

Column: pcbi.1010761.s009.xlsx-Endo_GEMs-V596
Genes (24): CLASRP, ANKRD52, RAB3GAP1, TCTN3, RASSF4, CNKSR3, USPL1, ICA1L, NT5C3A, ABTB3, PPM1N, SLC20A1, NUDT16, LTO1, NEK7, NTS, IGF2R, SLMAP, PCNA, CES1, MPV17L, TTLL4, HEY1, CIC

Column: pcbi.1010761.s009.xlsx-Endo_GEMs-V597
Genes (24): CHMP7, BTBD9, TRERF1, TLNRD1, SH3BP2, PLB1, QRICH1, EPAS1, ZBTB32, ZNF585A, SBF1, SGTB, TBCD, ZNF445, ZNF587B, ZNF786, NFATC2, TIPE1, SORT1, NUFIP2, TMX3, MCOLN1, SYNE2, ZNF600

Column: pcbi.1010761.s009.xlsx-Endo_GEMs-V598
Genes (25): GPALPP1, TNRC6C, IGLL5, USP38, IL12RB1, FRYL, CSF1R, ATAD2, LSM14B, RDH11, RLN2, SGSM3, CCDC57, FBXW8, PHACTR1, POLR2J2, MTMR4, IKBKE, R3HCC1L, KHDC4, BAZ2B, CCDC9, MANBA, ARHGEF7, AMN1

Column: pcbi.1010761.s009.xlsx-Endo_GEMs-V599
Genes (23): PGBD4, SCAF8, NMB, NEK7, UBR5, SLC39A8, SCAMP1, EDEM3, UAP1, PYROXD2, SPON1, ARL8A, BNIP3, LOXL1, GALNT6, SMG7, AMFR, LYN, OTOA, TRPM2, SMURF2, TMEM143, OGFRL1

Column: pcbi.1010761.s009.xlsx-Endo_GEMs-V600
Genes (28): FLOT2, ZNF407, BRICD5, MEF2C, RGS14, POGZ, SNCA, BCO2, PLEKHN1, CLEC7A, KLHL20, CXCL5, MAP2K4, PKIB, CEP192, SELP, CNOT9, SH2B2, WDR26, PPFIBP1, LRIG2, AK5, FIBIN, FOXJ2, RGPD5, ASNS, RHOBTB3, NREP

Column: pcbi.1010761.s009.xlsx-Endo_GEMs-V601
Genes (24): HPS1, DIPK2A, PLK2, PIK3CD, PTX3, SLC38A9, SENP1, YPEL2, CACUL1, AFAP1L2, ZNF282, CTC1, PGD, CLEC16A, NTNG2, TRIM52, CRACR2A, CKAP4, HYCC1, TOB2, TECPR1, SEC24C, VCAM1, TRIM21

Column: pcbi.1010761.s009.xlsx-Endo_GEMs-V602
Genes (25): IL4R, ADGRL2, UBE2W, CCND1, SLC30A7, LAMC2, IL6R, SIDT2, TUBB2B, WDR59, TMEM158, TYMP, CISH, ENDOV, SMAD1, CPT1A, AGO2, COL7A1, TTL, NEK7, ERCC5, ZNF559, BAMBI, TPCN2, GADD45A

Column: pcbi.1010761.s009.xlsx-Endo_GEMs-V603
Genes (23): ZNF550, TAPBPL, PPM1N, ALDH2, MAP3K11, KBTBD7, BRD3, ENO2, CHCHD6, PIK3CD, RNF157, KHDC4, MKNK2, TRIM59, PILRA, DDI2, AKAP10, MPZ, KDM2B, SLC71A2, ZNF383, SAMD4B, RCOR1

Column: pcbi.1010761.s009.xlsx-Endo_GEMs-V604
Genes (25): SDR42E2, SOS1, ASNSD1, AHCYL2, POM121C, UBE3D, ITGA6, RPL7, ARHGAP19, FAM53B, FRZB, ADAT2, SNX29, ZFC3H1, C20orf204, EFEMP1, RNF38, SPN, SAMD9L, TMEM168, RAPGEF6, ZBTB10, KDM6B, MUC1, ZFP14

Column: pcbi.1010761.s009.xlsx-Endo_GEMs-V605
Genes (23): PSEN1, AXL, ZNF808, MIB1, TRIM46, CTDSPL2, KLHL36, RAB11FIP1, FAR1, ADGRL4, GPD2, TBC1D20, CCDC14, SYNE1, ANXA3, BCL3, FAM91A1, CES2, ZNF766, NMT2, HES4, DPP4, SLC9A8

Column: pcbi.1010761.s009.xlsx-Endo_GEMs-V606
Genes (24): SMAGP, ZNF708, EDEM3, OTUD5, RREB1, F5, CCL19, RANGRF, BCAS3, PLEKHM1, KCNMB3, TNKS, ITGA2, FNDC3A, MEF2A, PLEKHA1, RIT1, SRCAP, MYB, CFL2, ITCH, LRFN1, SULT1B1, ABCD1

Column: pcbi.1010761.s009.xlsx-Endo_GEMs-V607
Genes (23): KDM5D, COL7A1, VILL, SYMPK, FMO5, CCDC180, ROBO4, IST1, ZFP30, H6PD, PGD, ZNF628, ESF1, ARID1B, LMO2, FOXK1, CDAN1, IER5, MIA2, STRN4, GPR132, TMT1A, FAM13B

Column: pcbi.1010761.s009.xlsx-Endo_GEMs-V608
Genes (27): PDK1, AP2B1, GNG7, SSH1, KIAA1958, FSAF1, TPCN2, LYG2, SPI1, C12orf75, ELMO2, NTNG2, C17orf67, SF3A1, NUFIP2, SLMAP, CDK13, SUPT20H, SNAPC4, PRAM1, ZNF808, LHFPL6, GZMM, COL8A1, IFT38, ITPRIPL1, PDE2A

Column: pcbi.1010761.s009.xlsx-Endo_GEMs-V609
Genes (25): RNF130, ZNF783, PABPC1L, PLAUR, ZNF736, ZNF585A, ZNF765, METTL17, P4HA1, ORC4, TBC1D14, TRMT10C, TOR4A, ADAMTS4, EIF2AK3, HIP1R, FBXL5, PRDM15, KLHL17, RBP1, TSC2, ABHD10, C12orf75, LYPD2, SH3TC1

Column: pcbi.1010761.s009.xlsx-Endo_GEMs-V610
Genes (27): NUP107, TLK1, RFESD, CHKB, ADAP1, TP53I11, SERPINB5, SLC25A45, CAMK2D, ZXDC, EXOSC6, CFB, NEMP2, NEU1, ZNF799, CDKAL1, AHR, IPO8, EML2, ADNP2, SELENOM, KLF4, ANKRD17, TBC1D31, BIRC3, DNASE1, CCDC71L

Column: pcbi.1010761.s009.xlsx-Endo_GEMs-V611
Genes (26): ATF5, YOD1, ACAA2, FAM3D, ADAM17, GAPVD1, MINDY2, TMEM60, METRNL, PAFAH2, PRIMPOL, SH3TC1, MBTD1, IL4R, COL5A2, KRT13, SH2B3, H4C8, NPIPB4, PILRB, NELL2, CPNE7, ZNF14, GHRL, TRUB1, ZBTB35

Column: pcbi.1010761.s009.xlsx-Endo_GEMs-V612
Genes (24): OSBPL10, RABGAP1, NUDT19, ADHFE1, IPO8, RAD51D, ZFYVE16, SPN, GALNT2, ST3GAL5, AGAP4, DGLUCY, PFKFB3, KIF20B, NAIP, ZEB2, TAL1, MED26, USP35, IKBKE, DOP1A, MEF2D, MAST4, SH2B3

Column: pcbi.1010761.s009.xlsx-Endo_GEMs-V613
Genes (23): CCDC71L, KCNE1, PCMTD2, DDX39B, TNFRSF8, PBRM1, ZNF665, ITGB6, STRADB, LBH, TPRN, PRKD3, HDDC3, OLFML3, LACTB, TLR1, SYTL3, JADE1, NMT2, PTPRS, MAGIX, AGTPBP1, NRP2

Column: pcbi.1010761.s009.xlsx-Endo_GEMs-V614
Genes (26): FAM13C, CYTH3, ATP6V0A1, DYRK1B, ARRDC3, SEMA6B, ARHGAP27, RIPK3, ITPRIP, TRAPPC8, PCNX4, PLEKHF2, TOP3A, FLCN, AZI2, ZNF382, CCDC57, SOD3, HELZ2, PYGO2, NRG1, TMEM116, ZCCHC24, CHMP7, CCSAP, MYO5A

Column: pcbi.1010761.s009.xlsx-Endo_GEMs-V615
Genes (26): ITGAX, ADIRF, DIDO1, LOXL1, TMEM60, COG1, ZBED4, STIM2, AMIGO2, MED23, SVIL, ALDH1A3, NFKB1, TRPV2, RANBP6, CAVIN2, FCHSD1, RNF130, SPSB2, RAB39B, ARHGEF26, DHX57, ASGR1, CDKAL1, WDR6, SRGN

Column: pcbi.1010761.s009.xlsx-Endo_GEMs-V616
Genes (27): PTCD3, MBD3, ANPEP, IL1RN, WDR44, GSAP, SEMA4A, NGDN, ZC3H10, RASSF4, NEMP2, RNF141, SETD5, TAF8, NUAK2, PRKX, CENPL, SH2B1, WDR37, CSNK1G3, INPPL1, SERTAD3, ZC3H8, TTC21A, ZNF155, XPNPEP3, SMCR8

Column: pcbi.1010761.s009.xlsx-Endo_GEMs-V617
Genes (26): ANTXR2, ZCCHC2, SNRK, FOXJ3, MMP23B, TBC1D31, ZSCAN12, TCEANC2, ERMP1, SLFN12L, PIK3CG, MGLL, TIMP2, TOP2B, TLE1, HMGCR, ATXN2L, TTYH3, ATP1B3, ANKRD35, CACNA1A, VMO1, KRABD2, UQCC5, TLNRD1, SLC2A6

Column: pcbi.1010761.s009.xlsx-Endo_GEMs-V618
Genes (25): PTX3, SUGP2, ZBTB16, ELMOD3, ZNF345, DFFB, MGA, WDR82, WARS1, ZNF800, NBEAL2, STAT5B, EPB42, MYADM, TULP4, EPCIP, ELK4, CREB1, SLC36A4, PRRT2, KRT7, KLHL12, CCNL2, SS18L1, XCL2

Column: pcbi.1010761.s009.xlsx-Endo_GEMs-V619
Genes (29): NAIP, KBTBD2, ABCA2, CDS2, DTX3, TPCN1, LRIG1, MRPL53, CACNA2D4, NT5C3A, NPDC1, THBS2, PPP1R10, FIG4, TUBD1, TULP4, ZBTB44, MTERF2, CHN1, FLVCR2, EPAS1, GZMA, DGKH, QSOX1, DISC1, KCNE1, LRIF1, BTG1, ALDH5A1

Column: pcbi.1010761.s009.xlsx-Endo_GEMs-V620
Genes (27): USP21, NEU3, RAB29, GZMB, DPT, PSCA, NEK5, CREB1, MIGA1, ZNF514, MEPCE, OXNAD1, FUCA1, SF3B3, CCDC88B, ZNF644, COL5A1, TRAPPC10, HK2, REXO1, CTBS, SERTAD3, GIMAP5, SPATA33, MYOM2, FCSK, PWWP2A

Column: pcbi.1010761.s009.xlsx-Endo_GEMs-V621
Genes (25): RCBTB2, FAM13B, ZNF566, SYNGAP1, FBN2, ALPK1, H2BC5, FBF1, ISG20L2, SH2D3A, TRIM58, CABLES2, ZNF281, CXCL5, ZBTB41, ADAM28, WARS1, PPFIA1, JAG2, RPS6KA3, MBTPS1, TTC12, EML3, DOCK10, MAGT1

Column: pcbi.1010761.s009.xlsx-Endo_GEMs-V622
Genes (23): SETD5, ZFP90, CCNYL1, NPHP3, CCL4, PAXBP1, CWC25, RFWD3, GDPD5, DYRK2, UHRF2, ARK2N, RANBP2, SCML4, SFT2D2, ADGRF5, STK11, RIN2, VMO1, SMIM14, PRRC2B, CCDC88B, MMP25

Column: pcbi.1010761.s009.xlsx-Endo_GEMs-V623
Genes (25): PLCXD1, TMEM170A, ABR, PLCL2, TNFSF14, GAS6, TMEM106B, RGS1, FBXO31, FGFBP3, KDR, PYROXD2, GOLGA8A, TRIB1, NELL2, TAS2R14, MRNIP, CENPC, POLR1F, NFATC1, SOS2, STX11, FMR1, PI4KA, CDS2

Column: pcbi.1010761.s009.xlsx-Endo_GEMs-V624
Genes (26): ANKRD35, UPF3B, DMKN, MYSM1, CST1, ZNF468, TBXAS1, ZFYVE16, TMEM158, NOTCH3, SLC5A3, TRAPPC11, PLXNB2, SMAD1, AASDH, ETFBKMT, PI16, PCDH12, GAN, OTUD7B, PDLIM5, UBR4, CPAMD8, RNF113A, CCDC186, SLC26A11

Column: pcbi.1010761.s009.xlsx-Endo_GEMs-V625
Genes (26): TPCN2, THAP2, MED16, QSOX1, SLC17A5, USP21, SLC27A3, NDST2, DGAT2, PDPR, ZNF786, RGCC, IGFBP2, TAF1, FRS3, ZNF148, CCDC142, CACNB1, LRIG2, MT1X, SCG5, NRGN, SMARCA2, ZNF766, C1QA, DHX30

Column: pcbi.1010761.s009.xlsx-Endo_GEMs-V626
Genes (22): ATP6V1A, SDR39U1, MMP10, FAM78A, RBM43, ZNF518A, ABLIM1, TRMT10C, ZBTB43, SLC9A6, EBI3, ZHX3, MMP12, ST3GAL1, PER1, FGFR1, SDC1, ZNF816, OXNAD1, RNF130, CEP85L, COL9A3

Column: pcbi.1010761.s009.xlsx-Endo_GEMs-V627
Genes (26): C6orf132, BLM, H3-5, CYB5D2, NCBP3, H2AC20, ZNF292, SPINT1, ZBTB24, LTF, NT5C3A, ALOX5, MGLL, PABPC3, TMEM164, SFT2D2, SLFN13, ADGRL4, HSPA1A, SEC31B, AKAP8L, HOMER1, ZNF280D, PCID2, AKR1C1, GPR15LG

Column: pcbi.1010761.s009.xlsx-Endo_GEMs-V628
Genes (25): C6orf136, STAG3, PGGT1B, CTBP2, NR4A1, EP400, SP4, C19orf33, GOLM2, SLC2A3, ZNF595, MUC1, IGFLR1, TMCO6, SOS1, FSAF1, HNMT, MSH3, MFHAS1, TMOD2, TRABD2A, TXNDC11, RDH10, ZKSCAN2, ARAP1

Column: pcbi.1010761.s009.xlsx-Endo_GEMs-V629
Genes (26): CXCL17, GBP5, BCL3, TMOD2, TBC1D31, POC5, TNK2, TNRC6A, SNX10, PRKAA1, PECR, HUS1B, CCDC170, TINAGL1, RNF169, ZNF430, NUP214, ATXN7L2, USP4, ALDH3B1, SLAMF1, CTBP1, FOXO3, PLAG1, BCL2L11, NCALD

Column: pcbi.1010761.s009.xlsx-Endo_GEMs-V630
Genes (23): CLDN14, KIAA1143, SGK3, MEMO1, NACC2, SOCS3, CYB5D1, ASNS, SEMA3B, POC5, SKI, COA6, SETDB2, GEMIN7, SRGAP2, DUSP18, ELMO1, TCEAL9, ING3, COMP, FBXL3, CLCN5, BCL2

Column: pcbi.1010761.s009.xlsx-Endo_GEMs-V631
Genes (21): SIRPB2, IFI44L, MSLN, TNFSF13B, FANCA, ANKRA2, CCDC9, CACNB1, BLTP3B, HPGD, GNB4, N4BP1, SENP7, CLDN10, ACE, IL13RA1, DPYSL2, TUBB4B, PITPNM1, PLB1, RARA

Column: pcbi.1010761.s009.xlsx-Endo_GEMs-V632
Genes (27): EBI3, SMIM5, TMEM245, HERC2, CNTRL, FLVCR2, DHRS3, ZSCAN12, WDR59, PUM1, TENT5A, MEF2A, DNASE1, RGS5, SNTB1, SPRR2E, ARL4A, ECE1, DSP, PPFIA1, COXFA4L3, TBX1, ZFX, UGCG, CTBP1, PPP1R21, SLC7A5

Column: pcbi.1010761.s009.xlsx-Endo_GEMs-V633
Genes (27): ITGAX, RHCG, SNAI1, ZMYM5, DTNBP1, ZNF263, CES4A, XPO1, ZNF726, NEK8, HBEGF, TGFBR3, RASD1, PALM, PHF21A, TYW5, FYRD1, OXNAD1, CMTM4, HDAC10, USP21, CCDC82, EXOC6, ANKRD42, SERTAD2, C3orf38, IL2RA

Column: pcbi.1010761.s009.xlsx-Endo_GEMs-V634
Genes (27): C11orf96, CSKMT, LRRC8B, ZNF830, RFFL, ZNF134, SLC9B1, C9orf72, SYNM, SHROOM4, ZNF8, CHIC1, KLHDC10, ZNF296, MNMIP1, CNBD2, NUFIP2, SELL, C1QB, MYC, KIAA1328, FHOD1, RECQL, LETM2, GALNT1, MAP3K3, ZNF546

Column: pcbi.1010761.s009.xlsx-Endo_GEMs-V635
Genes (22): DMAC2L, TTC7A, SDC4, PYGO2, TRMT10C, SIPA1L3, ATXN1, LYPLAL1, VPS50, ZDHHC2, ZNF546, ASAH1, HMOX1, DSTYK, CBR4, TBXAS1, DDX3Y, TXNRD1, TMEM191C, PLPP3, EMILIN1, GARRE1

Column: pcbi.1010761.s009.xlsx-Endo_GEMs-V636
Genes (23): EMP1, C5AR2, LRRC75A, RBM22, PDE7B, MMP9, LRRC14, ZKSCAN1, SLC23A2, ZNF280B, ZNF582, ETS2, PPP1R21, ASAP1, CKB, ZBTB40, ZNF592, YPEL1, PLAC9, BMF, RAMP1, ZNF75A, GHRL

Column: pcbi.1010761.s009.xlsx-Endo_GEMs-V637
Genes (22): USP11, ITPK1, ZNF225, CBX7, WBP1, DUS2, SLC46A3, AUTS2, RCOR3, FANCA, JSRP1, ID4, PXN, EPC2, KIAA2013, NQO1, STS, ZNF362, IL13RA1, MRPL1, RUNDC1, AREG

Column: pcbi.1010761.s009.xlsx-Endo_GEMs-V638
Genes (25): NACA2, CCDC14, SWT1, RNF24, TXNRD1, BICRAL, CLN3, KLK11, GLCCI1, IL7R, ATP2B4, PTN, RAB21, KLHL3, CTSC, PSME4, MGST1, CKAP4, SLCO2B1, KAT8, TBCCD1, TNKS2, BOD1L1, CHM, ZNF296

Column: pcbi.1010761.s009.xlsx-Endo_GEMs-V639
Genes (25): LTB, ZNF12, USP53, APCDD1, DEFB1, AKAP8L, PATJ, H2BC11, SLC35E3, RUNX1, CBLB, TMEM71, RGS18, AGTPBP1, PRKCE, GCA, ZMYM5, PPP1R12C, GDPD5, ARHGAP35, ZNF432, DENND3, TUBA1A, BCKDHA, ABCA2

Column: pcbi.1010761.s009.xlsx-Endo_GEMs-V640
Genes (28): DRC12, AREG, TTBK2, ZNF224, NPAT, PHACTR1, ACOT7, SIGLEC14, PGD, NTS, VPS13A, ZNF430, NBPF12, ZEB1, MICAL1, DST, ZNF382, GTF2H2C, ZNF570, SMCO4, SUSD1, GPX2, SLC25A42, CPNE5, FABP3, RPS6KB1, MKLN1, SYTL3

Column: pcbi.1010761.s009.xlsx-Endo_GEMs-V641
Genes (22): PCDH17, ZNF687, ZSCAN18, SYP, ZBTB34, CXCL8, SPRTN, TMX3, PIK3AP1, NREP, MATN3, TESC, MAGEE1, ADAMTS5, KHDC4, MAP4K2, DUSP10, MT1X, DGKA, ZNF414, DRAXIN, NR3C1

Column: pcbi.1010761.s009.xlsx-Endo_GEMs-V642
Genes (27): HDAC9, DYRK1B, SRGAP2B, PDS5A, ATP6V0A2, SRPX, CACNA2D4, FLCN, ING1, PLCXD1, ZNF836, NPEPPS, FGFR1, COQ7, PLA2G6, CCDC180, ARSA, NSUN6, PCED1B, RIMKLB, RALGDS, HARBI1, MUC4, HSPH1, PREX1, TPRN, PLAT

Column: pcbi.1010761.s009.xlsx-Endo_GEMs-V643
Genes (24): SLFN12, ADHFE1, DBF4B, MMP12, CEP295, RUNX1T1, DGAT2, TRIM14, LIMK1, DENND3, GLCCI1, FKBP11, ZMYM6, CTCF, NIBAN2, RBM15, ZNF160, TCP11L2, C10orf95, ZC3H6, TFPI, CEMIP, OSBPL10, PARP15

Column: pcbi.1010761.s009.xlsx-Endo_GEMs-V644
Genes (27): DNAJB4, NBL1, LGALS3BP, CCL5, TTC21B, PUM2, OTULIN, C2orf42, SKI, CAMKK2, FBXO28, BCAM, PPP1R10, NOTCH2, ACLY, C16orf54, CUL2, RAB33A, OLFML2A, PRSS27, VPS36, SGSH, KRT7, HAUS3, APAF1, ZNF585A, ITGB6

Column: pcbi.1010761.s009.xlsx-Endo_GEMs-V645
Genes (27): S100A14, DTX3L, BTN3A1, NOL4L, LRRC15, NDOR1, ZNF468, HPS1, CFAP410, STARD3, ZNF611, TESPA1, RAI14, TAS2R14, PDP1, KICS2, TP53INP1, KLHL24, NOTCH1, ACTC1, VCPIP1, FILIP1L, TAL1, RAB11FIP1, DGCR2, SLC18B1, PAXBP1

Column: pcbi.1010761.s009.xlsx-Endo_GEMs-V646
Genes (27): MBNL3, TMED5, USP49, APOBEC3G, GSN, DAAM1, TSLIG3C, NCALD, TBPL1, BLVRB, CYP4V2, RRP12, ADHFE1, ZBTB43, MAPK14, H1-3, ST8SIA1, ANKZF1, NAGA, FRZB, ZNF43, TAMALIN, PTPRS, SPINK5, CHORDC1, F8A1, NAPB

Column: pcbi.1010761.s009.xlsx-Endo_GEMs-V647
Genes (26): CCRL2, PERP, MACIR, GADD45A, GTF2IRD2, METAP1D, ZNF862, PGAP3, TFEB, FANCA, GALNT6, RBM41, DDI2, PLXNA3, LYPD2, CPM, KPNA5, TRIM5, HERC4, COL5A3, UGDH, C1orf56, SMARCA2, MED29, XPO6, ZNF652

Column: pcbi.1010761.s009.xlsx-Endo_GEMs-V648
Genes (25): CAPG, CHERP, FGF7, WDR44, DDHD1, INTS4, MLLT10, KLHDC1, NUDCD3, TMEM65, TATDN2, PLAC8, CDKN2AIP, GLCCI1, FILIP1L, CCDC174, DNAH1, GNA13, TRPM2, IGSF6, ADCK1, RAB30, NBPF20, NEU1, AHI1

Column: pcbi.1010761.s009.xlsx-Endo_GEMs-V649
Genes (28): AGO3, SYTL2, HECTD4, WDFY4, RDH10, NUP153, ZNF451, TCF7, DCUN1D1, CFAP410, ANKRD27, SPINT1, ZNF304, AKR1B10, ZEB1, CXCL2, FBLN2, EML2, HMGCR, ABCD4, YLPM1, RGS3, RAB24, AMPD2, DOCK5, MIB1, MICB, LGALS7B

Column: pcbi.1010761.s009.xlsx-Endo_GEMs-V650
Genes (24): MRGPRF, GALNT11, SNED1, SDE2, ASPSCR1, SPINK5, MMAA, RETREG3, NTNG2, MAP2K7, DNAJC16, NLRP3, NGDN, ARK2N, VPS26B, TRIP12, NOP9, G0S2, RANBP2, EGR3, SCAI, S100A9, ID4, S1PR2

Column: pcbi.1010761.s009.xlsx-Endo_GEMs-V651
Genes (28): ZNF414, MT1G, ANKDD1A, DZIP3, MACC1, ZNF652, CDC42EP4, LDB2, ABHD10, ZNF200, CCND1, MICA, DNAH1, TATDN2, NPHP3, CLK4, GPX3, HMG20A, NAPB, TUBB2A, RNF144B, SETD5, PDE3B, GNG2, GAB2, PPM1M, RAB4B, PRSS8

Column: pcbi.1010761.s009.xlsx-Endo_GEMs-V652
Genes (21): SPTSSB, CNOT8, BTAF1, PCGF3, ASXL1, ING5, DUSP18, FYRD1, TUG1, RGS1, TOR1AIP1, PCDH12, SLC36A4, NCOA4, C1QA, CATSPERG, GGA2, GAPT, ARHGEF11, VPS13B, METAP1D

Column: pcbi.1010761.s009.xlsx-Endo_GEMs-V653
Genes (27): SERPINF1, SIDT2, ULK2, DNAJB4, BCLAF3, NOTCH1, NAP1L2, LFNG, TAOK1, DPYSL2, CEP85L, IL1RN, SMIM1, TRAPPC5, QSOX1, NCOA7, GGA3, PABIR3, RAD51D, SP3, ADAMTS1, EPHX2, PLPP3, TMEM209, MYO1F, CYGB, ZNF296

Column: pcbi.1010761.s009.xlsx-Endo_GEMs-V654
Genes (29): AXL, COL18A1, ITPRID2, GCHFR, RBM45, USP35, UNC119, NLRC5, HDIP1, HUS1B, APBB1, PDCD1, PRKCA, DMKN, OSGEPL1, FMR1, MIEF1, BRICD5, TMEM255B, ENTPD1, PYGL, KIAA0319L, KRT13, SRGN, ZCWPW1, SUMO4, SYNPO, AMFR, DIAPH2

Column: pcbi.1010761.s009.xlsx-Endo_GEMs-V655
Genes (25): ZC3H4, IKZF4, SZT2, PRKCD, NACC2, NREP, FCF1, FAM199X, SMAD5, SRGAP3, RBM34, LYZ, VPS13B, IL23A, VPS13A, MNT, NINL, TNFSF13B, SPAG9, SPATA13, SLC25A24, SCLT1, SSBP3, RBM26, CLCN5

Column: pcbi.1010761.s009.xlsx-Endo_GEMs-V656
Genes (26): AGA, RFX5, MBD2, MYO6, ARID1A, INPP4A, USP47, INPP5A, ARIH2, PROB1, HCFC2, LTC4S, SPEF2, SYNPO2, XKR8, DRC2, CD248, LYPLAL1, RMND5A, RRAGD, RPA1, MAP1LC3B2, DHX8, FBRS, RHBDD1, NR2C2

Column: pcbi.1010761.s009.xlsx-Endo_GEMs-V657
Genes (26): GPR34, COXFA4L2, MCTP1, BOD1L1, SETD6, ARHGAP19, ABCA1, SLC16A13, F8, GNAQ, EHMT1, CMKLR1, TIGD1, ZNF583, ZXDA, HBA1, SMCHD1, ANXA1, MTMR11, BACH2, IGFL2, SPIN4, TRIM4, ALDH1A3, MAP1B, SMAGP

Column: pcbi.1010761.s009.xlsx-Endo_GEMs-V658
Genes (26): ZNF12, ABCA2, SCAF4, MTMR1, ANKRD17, CYB561D1, UBE4B, KLHL26, MATN2, SIMC1, ZBTB48, MICA, TFEB, SORBS2, PDE6B, LAIR1, DSP, ARHGEF37, RBM34, FEM1C, PARD6A, ZSWIM6, HOXD9, CYB5D2, SPTY2D1, RHOV

Column: pcbi.1010761.s009.xlsx-Endo_GEMs-V659
Genes (29): C16orf54, MORN3, TUBD1, PIP4P2, PABIR3, CNST, TGFBR3, RAMP1, RTN1, POLK, USF1, FAM76A, ZNF708, ZFAT, ZNF273, CDK11A, CNNM2, ABCA7, C5AR2, SLC38A10, MROH1, CREM, KRT13, VHL, RORA, SHROOM4, SETDB2, ACER3, FGFR1

Column: pcbi.1010761.s009.xlsx-Endo_GEMs-V660
Genes (24): RHBDF2, PARD6A, PRDM1, MIB1, USP35, TIA1, ASNS, ITGB6, SLC25A26, ZNF891, ZMYM5, ARAP2, ERO1A, DGLUCY, CA11, KIF21A, GAB2, OCLN, CNNM2, LIG4, C3orf38, RHOV, NUP160, ZNF180

Column: pcbi.1010761.s009.xlsx-Endo_GEMs-V661
Genes (21): RARA, H3-5, SERPINB8, RNF111, LMO7, KBTBD2, ISG20L2, FBXL3, LRCOL1, CCNY, C2orf42, ZIK1, NECAP1, ZNF546, DRC12, ADAMTS6, ABHD18, THAP5, FBXW7, PANK2, RUNX1

Column: pcbi.1010761.s009.xlsx-Endo_GEMs-V662
Genes (27): ZNF566, RBM10, HGSNAT, PDZD8, ZNF540, HSPH1, GAB1, CMTM4, USP7, DSTYK, MAP2K6, EXOSC6, VCAM1, PARD6B, CXCL1, CCL2, CEP57, ACTA2, PIAS2, ZNF74, GPR65, GXYLT1, DDIT3, MICA, MMP17, IRF2BP2, TARS3

Column: pcbi.1010761.s009.xlsx-Endo_GEMs-V663
Genes (23): TAF13, SLC60A2, TRIM52, SLC25A24, ZSCAN18, VCAM1, CCAR2, USP6, BEX2, TDRD7, PRH1, RGP1, ADAM17, STARD3, PEX1, NACC2, PUM2, CALHM6, SH2B3, TPRG1, SLC49A3, OSBPL5, APOBEC3D

Column: pcbi.1010761.s009.xlsx-Endo_GEMs-V664
Genes (28): ZNF569, PLAGL2, MID1IP1, WDR54, ZNF397, NEK8, ARHGEF26, UBR4, SLC10A7, CAPG, GTSF1, APOL2, PTGES, ARHGAP1, VPS41, IGFLR1, LMCD1, SIN3B, GRAMD4, TADA2B, ZNF517, KIAA1143, CH25H, METTL17, GLE1, EDEM3, DOCK2, MARF1

Column: pcbi.1010761.s009.xlsx-Endo_GEMs-V665
Genes (27): CBR4, KIFC2, LYZ, SNX27, MID1IP1, ZNF587B, MBD6, NBEAL2, CMTM8, ABHD15, TENT5C, RAB1B, MROH8, CD1D, RPA1, SUPT6H, NTRK2, CLEC4A, TTLL4, NR2F2, TK1, FCGR3A, ZNF2, NMT2, RC3H2, RIT1, CASP10

Column: pcbi.1010761.s009.xlsx-Endo_GEMs-V666
Genes (26): ARID3A, ZNF703, SPIN2B, IL11RA, AGPAT3, SIGLEC10, GAN, LRBA, ABCA7, ENTPD1, TOX, AGGF1, LCORL, ATXN7L2, QRICH1, ARL4C, SGMS1, NCOA3, GATAD1, CRTC1, HACE1, MYBL1, APOBEC3F, DRC8, SCN9A, FNDC3B

Column: pcbi.1010761.s009.xlsx-Endo_GEMs-V667
Genes (23): ZNF431, CDK17, POLK, REL, ZNF439, PDP1, FCSK, STK38, PIK3CA, ZNF776, GCNT1, ZNF274, RBSN, LRRC32, CD93, ATXN7L2, KLHL17, PLAC8, EPAS1, NCOA1, PPP1R3E, MAL2, FILIP1

Column: pcbi.1010761.s009.xlsx-Endo_GEMs-V668
Genes (24): TFPI2, ZNF577, MX2, CREB5, SLC10A7, ZNF222, IFRD1, SNAI2, GCA, RASSF4, NFYA, SEC24B, ZCCHC8, SLC7A11, RBM45, SPAG9, ADGRE1, CENPC, ZNF134, MPZ, SORD, KICS2, CLDND2, MIDEAS

Column: pcbi.1010761.s009.xlsx-Endo_GEMs-V669
Genes (26): PBX2, SLC4A7, NAPEPLD, ZNF461, KIZ, PLPP1, CYP3A5, ZNF595, ACOX1, ALDH1A1, ZEB1, FGFBP1, CIART, CATSPER2, DGCR2, PODXL, PPM1L, PIGA, AGO2, SOCS7, HERC4, PM20D2, MAP3K8, RC3H2, SOX9, DDX39B

Column: pcbi.1010761.s009.xlsx-Endo_GEMs-V670
Genes (25): PUM1, IPCEF1, CEP57, LETMD1, INSL3, HEXIM1, NISCH, PBRM1, SPINT1, KLHL3, LENG1, SP2, ZNF320, TRMT1, LIPA, C2orf69, LOXL1, SCO2, WWP1, FNIP2, DENND1B, R3HDM2, TMEM158, TSPAN2, DBF4B

Column: pcbi.1010761.s009.xlsx-Endo_GEMs-V671
Genes (23): NPL, ZBED4, ADA, TSLIG2, GTPBP2, YJEFN3, TIAM1, SPIN4, RPGR, EXOG, ARL8B, USP28, BMAL1, GNG4, S100P, CSNK2A2, LGMN, GSN, TANGO6, GRAMD4, TDRD3, NOXA1, VCL

Column: pcbi.1010761.s009.xlsx-Endo_GEMs-V672
Genes (21): ME2, ZNF708, DRC2, PPP1R3B, SLC25A45, ZNRF1, HIPK3, MAL2, FGD2, GDPD1, RAB3GAP1, POC1B, LRRC32, ST3GAL1, FN1, CNKSR3, ZNF273, C2orf69, HK2, SNAPC4, THAP2

Column: pcbi.1010761.s009.xlsx-Endo_GEMs-V673
Genes (28): ACSL4, KCTD12, TIAM1, ARRB1, LMOD3, NBPF12, CLK2, ZNF493, KLHL2, TNF, PCDH1, SPATA13, ICOSLG, APBB1, ACACB, SOSTDC1, NPTN, SRD5A3, CCDC186, CCDC88A, RNPC3, SDC1, GPCPD1, TSPAN32, IER5, PIGB, PECR, S100A14

Column: pcbi.1010761.s009.xlsx-Endo_GEMs-V674
Genes (25): RAB21, BDKRB2, ADHFE1, PROCA1, SH3BP2, SEC24D, CD247, LENG1, PDZD4, UBR3, RLF, TBC1D24, FAM184A, PRR14, ACP5, CBX4, RPS27, KMT2C, TADA2B, FBXO44, CCDC88A, CRTC2, NOMO3, BTN3A1, DRC12

Column: pcbi.1010761.s009.xlsx-Endo_GEMs-V675
Genes (26): ENO3, SNTB1, TGFBR3, TCEANC2, FMR1, THEMIS, KCTD7, NCOR2, SLC4A8, CNOT9, STARD9, NCF4, RSAD2, KRT8, NAP1L2, PHTF1, RUNX1, RBP5, MAN2C1, KLHL27, PTTG1, C2orf69, GDF15, RIPOR2, KLF12, FAM162B

Column: pcbi.1010761.s009.xlsx-Endo_GEMs-V676
Genes (24): UVSSA, MAST3, MEGF9, ZNF638, CACNA1A, ZNF615, CDYL2, DGCR8, ZNFX1, EIF5AL1, ZSWIM1, RIF1, IL1RN, NRF1, CCDC18, TMEM60, SYNJ2BP, ATXN2L, TTC22, RBP5, IFIT1, AP3M2, ZCCHC18, XPO1

Column: pcbi.1010761.s009.xlsx-Endo_GEMs-V677
Genes (23): TRIM14, CTCF, DENND3, STK11, C6orf136, SUN1, BAG5, CUL4A, MYO5A, USP36, SPAG9, GABPB2, ATG2B, NFATC2IP, KLF11, CHCHD6, ZNF28, ALDH2, ZNF518B, ZBED6, CLEC5A, AP1AR, ID4

Column: pcbi.1010761.s009.xlsx-Endo_GEMs-V678
Genes (25): EEIG1, GOLM2, HAGHL, SPATA6, COG1, KLF7, IPCEF1, AP5B1, CXCL14, SP140, CYP4V2, GTSF1, VPS37B, PNPT1, SETX, MT1M, MBOAT1, PROSER3, STAB1, CAMK2G, PEX39, RPAP2, MYO6, ELN, FBLN1

Column: pcbi.1010761.s009.xlsx-Endo_GEMs-V679
Genes (23): PTGDS, ATP7A, TUBGCP2, SRGAP2B, SULF1, ANO9, PPM1M, FAM24B, RABEP2, MED29, DUSP18, FAR1, TDRD3, SLPI, ACBD4, CUX1, OGT, CA13, KRT5, LRRC2, SEC24B, TNRC6C, MALL

Column: pcbi.1010761.s009.xlsx-Endo_GEMs-V680
Genes (24): ZNF678, SYNPO2, NBPF15, NBN, AKAP11, SLC16A3, SPRTN, SCAF4, FCHSD1, SEC23A, NOTCH3, PDE7B, MT1X, TRIM39, OLFML2B, ARL8B, NFKBIB, FMNL3, ZNF101, SYP, ZCCHC3, ZNF582, ZNF585A, TEP1

Column: pcbi.1010761.s009.xlsx-Endo_GEMs-V681
Genes (25): CCNL2, NOTCH2, GNL3L, TRMT1, ZBTB41, TANGO2, PIM2, MCTP2, SLC35A3, APOLD1, NCOA3, SERTAD3, EEIG1, TAF6L, LCOR, PPM1K, NAA25, NPDC1, GOLGB1, FBN1, NFATC2IP, PRR14, KRT80, ABHD15, CEACAM6

Column: pcbi.1010761.s009.xlsx-Endo_GEMs-V682
Genes (26): ZNF540, ARID4A, USP12, ANKRD37, SPON1, ZNF432, TMEM229B, NADSYN1, BEND7, PLCL1, UBXN2A, ATXN2L, ALDH5A1, NIN, ZNF582, SP3, SOCS2, PASK, SENP3, DISC1, VCPKMT, USP35, GSPT2, LMTK2, CAMK2G, BLVRB

Column: pcbi.1010761.s009.xlsx-Endo_GEMs-V683
Genes (22): ZNF184, NOTCH2, EPAS1, ZNRF1, ZFAND4, MTMR6, SPTLC2, ZNF304, MDM2, SMAD5, NFATC1, NIN, ALDH1A3, NOCT, IL1R2, AZI2, S100P, TUBGCP2, TRIM73, CCDC152, ARIH2, PRKX

Column: pcbi.1010761.s009.xlsx-Endo_GEMs-V684
Genes (26): GMEB1, ITM2C, VPS36, GRAP, TOB2, ZXDA, DLL4, SCAMP1, PATL1, ARAP3, DENND2D, CKM, FOSL2, BLTP3A, PSCA, GSTA1, METTL3, TRIM73, PHLPP2, LOXL2, IL6R, MAST3, RAB1B, PDS5B, TAS2R4, ZCCHC8

Column: pcbi.1010761.s009.xlsx-Endo_GEMs-V685
Genes (25): MICB, GALNT6, KDM2A, STRADA, AGAP2, CHD7, GHRL, CPEB2, AKT3, HIC2, CDC42EP3, MBD5, CXCR6, SPON2, SFN, TNNT1, SMC1A, ABCB4, SERPINE1, DIS3L2, WRN, ZKSCAN1, HELLS, GALNT11, RPS6KC1

Column: pcbi.1010761.s009.xlsx-Endo_GEMs-V686
Genes (26): RRM2B, GALNT6, TFPI, TMEM86B, NADK, GTPBP10, HGS, ZCCHC7, WIPF2, SOD3, ZNF561, ITFG2, HSDL1, RIN3, AP3M2, ZNF525, SPAG9, DENND6B, NAB1, TRIM73, PELI3, ZNF431, LAG3, SENP6, TAF13, CMIP

Column: pcbi.1010761.s009.xlsx-Endo_GEMs-V687
Genes (28): TRIM39, ISG20, PEAR1, DRAXIN, ADCY7, EPHA4, RECK, CCNB1, FRY, TCAP, PHC3, ULK2, DUSP16, SLC46A3, DHX58, WDR76, CCDC88B, ADAMTS9, ATG14, CPNE2, TRIM23, DAPK1, EMSY, MYO1F, NOD2, SMAD5, PDZK1IP1, FOS

Column: pcbi.1010761.s009.xlsx-Endo_GEMs-V688
Genes (26): DOCK2, HAUS2, H4C5, RUBCNL, SLC30A7, KLRD1, UGGT1, TMEM107, PANK2, SLC2A13, MEF2C, IRF2BP2, PTGS1, ATP6V1A, SMURF2, RPRD1B, ALDH2, HYCC2, IRAK1, HTRA3, MCM3, DPEP2, CSF1, NVL, PPP3R1, ZNF680

Column: pcbi.1010761.s009.xlsx-Endo_GEMs-V689
Genes (29): STYX, DCTN4, INTS15, VMO1, RPRD1A, ZMYND8, PCED1A, STN1, RUFY2, RHOV, FGFR1, ITPR2, MKNK1, ZFPM1, MACC1, APOBR, ZNF426, SLC27A2, DNAJA4, PI4KA, ZBTB43, ZNF516, SFXN3, PAN3, TUBGCP4, ADCY7, ACVRL1, SFI1, MAL2

Column: pcbi.1010761.s009.xlsx-Endo_GEMs-V690
Genes (25): ZYG11B, FAM219B, CREB5, LGALS3BP, TNNT1, RANBP6, KLRD1, LYRM7, CAMK2D, CSTA, ICAM1, LPIN2, FOXO1, ATXN7, TTC31, MDM4, FAM184A, GRHL1, WBP1, IDO1, SBNO1, SLF1, TMEM107, NEK5, NCBP3

Column: pcbi.1010761.s009.xlsx-Endo_GEMs-V691
Genes (27): STXBP6, TVP23C, MPZ, ALPK1, C6orf136, COCH, GPR137B, CLASRP, H2AC8, COA6, CCL23, FEM1C, NECTIN4, ZNF277, TNFRSF1B, SOX17, PPM1L, HSH2D, MATN2, UACA, HERC6, JUP, LRRC8C, RNF41, PHAF1, MAP3K7, NOTCH1

Column: pcbi.1010761.s009.xlsx-Endo_GEMs-V692
Genes (27): VPS36, ZNF439, TMEM255B, STEAP2, ZNF571, PCGF3, FN1, FBN2, BBS2, RALGAPA1, PRPS1, TTLL4, STAT5B, EPB41L3, RNF170, YBEY, CXCL16, LTBP4, KLHL28, HERC5, BRD3, AP2B1, PDLIM5, FAM13A, TMTC1, TRIM8, SPIN2B

Column: pcbi.1010761.s009.xlsx-Endo_GEMs-V693
Genes (25): PDZD8, KIAA0930, ATXN2, OAS2, SMKR1, KIF20B, MSMP, RRP12, MEI1, ZNF736, OTULINL, ARHGEF37, FNDC3A, KDM5C, HFE, EML4, TPRN, PRRC2B, KRT6C, ARK2C, ATXN7L3B, CNOT10, ARAP1, ERCC6, KLHL28

Column: pcbi.1010761.s009.xlsx-Endo_GEMs-V694
Genes (24): TENT2, DHFR2, OMA1, ECHDC2, ZDHHC17, ZFAT, NPEPPS, PPP3CB, FADS3, HUS1, HGS, GMPR, CTLA4, CCDC170, MMP10, CYP3A5, UPF3B, ZNF155, CEP128, POLRMT, FBXL3, AGAP9, ARHGEF2, SAMD4B

Column: pcbi.1010761.s009.xlsx-Endo_GEMs-V695
Genes (24): SNAP47, KCTD7, PTCD3, FEM1B, GSR, ZFPM1, ZNF544, TSGA10, SPOCK2, ICOSLG, TOGARAM1, FUT4, CABIN1, ARMC5, FBXO31, GDF15, CES4A, LILRB4, CLASP2, B3GNT2, MRI1, ASXL1, SAA1, P2RY11

Column: pcbi.1010761.s009.xlsx-Endo_GEMs-V696
Genes (26): CST1, ZNF117, RBP5, UBR3, C9orf72, SH3TC1, APOBEC3F, OSGEPL1, PLA2G2A, ZNF432, TRAPPC14, MEX3C, CTBP1, STARD3, MS4A7, ZDHHC21, ZNF354B, TAMALIN, WDR26, CXCL16, ZCCHC24, SMKR1, MYEF2, TUT7, SAMD9L, BLOC1S6

Column: pcbi.1010761.s009.xlsx-Endo_GEMs-V697
Genes (26): TNFRSF10A, CERT1, PSCA, ELK3, RABEP2, RBM15, KLF8, DENND2C, AGO2, SCAPER, ARHGAP24, PPM1F, C19orf33, SOAT1, GPX3, MYO6, SSX2IP, RAB27A, ANKH, APOBEC3F, GCNT2, TMUB2, CHML, CBL, THEM4, H6PD

Column: pcbi.1010761.s009.xlsx-Endo_GEMs-V698
Genes (25): ARRB1, SOCS5, ATG14, SEMA7A, PABIR3, PLEKHG2, ABHD17A, NAMPT, STYX, NBPF20, PIGA, CCDC14, SENP3, SGPP1, TSPAN13, SNX14, PFKFB4, TOGARAM1, ZNF557, TNF, CTBP2, BIRC3, ELMO1, TRIB2, CYP3A5

Column: pcbi.1010761.s009.xlsx-Endo_GEMs-V699
Genes (26): MYO1F, SERPINB5, FRMD8, ANKHD1, TMEM176A, PARP4, AMPD2, NAP1L3, MBTPS1, ARK2C, HSPB8, STK36, SBNO2, ATP6V1B2, USP11, PANK2, PDPR, USP49, TIA1, IL22, FAM53C, ZNF844, LYG2, ARL17B, BICD1, S100PBP

Column: pcbi.1010761.s009.xlsx-Endo_GEMs-V700
Genes (24): WDR6, CCPG1, CSF2RA, ZNF507, IFIT2, SNX10, DUOX2, SLC4A7, FUT4, SIRPB2, DRC8, PDK1, LGALS8, KIF19, ARIH1, CEMIP2, CKS2, AP4B1, CSF2, HGF, NACA2, ARMCX4, NAA40, MLLT11

Column: pcbi.1010761.s009.xlsx-Endo_GEMs-V701
Genes (25): PHKB, TAS2R14, JADE2, MESP1, CKAP4, GSTM3, MTM1, MDFIC, XRCC4, DOCK5, PRRT2, SESN1, PTPRN2, RBM48, SPATA33, AOPEP, TBC1D24, TRAFD1, B3GNT2, HAUS2, TK1, LRP2BP, KRT5, AMT, RFTN1

Column: pcbi.1010761.s009.xlsx-Endo_GEMs-V702
Genes (26): AGAP9, RCN3, USP4, FYRD1, WARS1, TIGD1, SLC25A36, TRERF1, COL5A1, PIK3CD, RAP1GAP2, CUL3, CUL9, SLC25A42, MINDY2, MTREX, TSHZ3, SIPA1L1, MAP4K5, LIF, NTNG2, WDFY2, FBXO11, LIX1L, SWT1, PREX1

Column: pcbi.1010761.s009.xlsx-Endo_GEMs-V703
Genes (26): BDP1, UBXN7, CCL7, LRRC28, CLMB, IL1RN, CLMN, KLK11, CDS2, PLXDC1, VAMP1, GNG4, BRD10, CACUL1, MCM3AP, USP33, SLC39A8, IGIP, SOCS2, ZNF773, INSIG1, ZNF845, TRIB1, EXOC3, AKAP8, FEM1C

Column: pcbi.1010761.s009.xlsx-Endo_GEMs-V704
Genes (25): FANCB, BNC2, ZBTB1, GNG2, PIK3C2A, SPOCK2, USP20, SLFN11, DDX51, GRHL1, ENO3, NR5A2, CAPG, ACTB, ELK3, IGF2, KRT7, ZNF451, NPL, FUOM, PPP2R5A, NUDT19, DRAM1, SLC6A16, ZNF688

Column: pcbi.1010761.s009.xlsx-Endo_GEMs-V705
Genes (24): CUL3, GRAMD1B, RPRD1A, RPA1, TULP4, PLTP, SLC30A1, TBXAS1, TMEM200A, INTS3, SLC2A13, ZNF568, ZNF527, PRSS27, GARIN2, TIMP2, CDH13, ESYT2, KLHL2, TTC21A, GIMAP8, NFX1, NIBAN1, YY2

Column: pcbi.1010761.s009.xlsx-Endo_GEMs-V706
Genes (22): MED23, PRKRIP1, HSPA2, SYP, CCDC18, ACSL1, TRIM46, NKAPD1, SYNE2, ZNF277, CNNM2, CSF3, MUC4, DENND1B, SMC1A, OTUD3, ELF3, CIPC, ZBP1, ATXN2, RPL7, RASA4

Column: pcbi.1010761.s009.xlsx-Endo_GEMs-V707
Genes (27): PRKCB, MMP25, CEP295, NOTCH2, ABCD4, TRAPPC2, IREB2, RFLNB, ZNF142, UBE2W, SEMA4F, HINFP, NEDD9, ZC3H8, CDH13, CCDC191, PLXDC1, TRIM13, TMEM91, CDKN2AIP, SFI1, SUZ12, ZNF865, PDGFRA, ALDH5A1, L3MBTL4, NR3C1

Column: pcbi.1010761.s009.xlsx-Endo_GEMs-V708
Genes (23): ICAM1, STK39, PTPN12, MTM1, ACSF3, CCL5, WNT5A, TNFAIP2, PPM1N, IL12RB1, SLC26A2, NBR1, TPPP3, HAUS2, ATXN3, RXRB, CYB561D2, KRABD2, CAMK2G, JUN, PAQR7, CEP128, PWWP2A

Column: pcbi.1010761.s009.xlsx-Endo_GEMs-V709
Genes (26): MITF, MAN2A2, PLAT, EPG5, IVNS1ABP, THAP7, GCHFR, CRTC2, TIRAP, LRFN1, HEATR5B, HOXD8, ANKRD36B, ZNF585A, EPHA2, LPCAT1, PKN2, ZFYVE27, ZNF83, ENO2, CYYR1, THAP12, MEI1, PLCG1, ANKRD44, SEC24D

Column: pcbi.1010761.s009.xlsx-Endo_GEMs-V710
Genes (25): UBE2S, JAK2, GBP3, CDK6, SH3BP2, ZNF76, HNRNPUL2, MBOAT1, ZNF862, TMEM80, ZNF654, RAPGEF3, HIPK2, TNNC1, SLC25A40, HOXB4, SP4, ZNF2, FAXDC2, SESN2, CHCHD6, ASF1A, SKIC2, INPP5A, TOP2B
